Paper: PMC10631479
Gene lists read by software from the paper's tables and supplementary files (Rummagene). Names were converted to human gene symbols, whatever the organism studied; row order is not kept.

Column: CAC2-43-1280-s001.docx-4-Gene_Symbol
Caption: in CRC [3, 4], was used to categorize Th1‐ and Control‐CRC patients (Supplementary Figures **S1**)  Supporting information  Click here for additional data file
Genes (47): ABCG2, ADAMTS9, ADGRE5, AEBP1, ARHGAP20, ATP6V0A4, CAMK2N1, CCDC80, CLMP, COL12A1, COL5A2, DDR2, DMD, DSG2, ENPP4, INHBA, IRAG2, ITM2C, LIFR, LYPD1, MEOX2, MERTK, MME, NAIP, NCR3LG1, NDRG4, NIBAN1, NID2, NOSTRIN, NOTCH2, PDE4B, PDE5A, PDGFRB, RAB3B, RGS5, SDC2, SLC25A27, SNAI2, SNX10, STC2, TFEC, TGFB2, TGFBR3, TMCC3, TMEM273, TMEM45A, ZCCHC2

Column: CAC2-43-1280-s001.docx-5-Gene_Symbol
Caption: in CRC [3, 4], was used to categorize Th1‐ and Control‐CRC patients (Supplementary Figures **S1**)  Supporting information  Click here for additional data file
Genes (25): ABCA1, AKR1C1, AKR1C2, CCDC15, CDCA8, CENPL, CKS1B, DNA2, DNAJC9, GALNT15, H3C10, H3C11, H4C1, H4C13, H4C14, H4C15, H4C3, HTR2B, IGF2BP1, P2RX7, PLA2G4A, POC1A, RTKN2, SAMD12, SLC6A15

Column: CAC2-43-1280-s001.docx-8-Gene_symbol
Caption: in CRC [3, 4], was used to categorize Th1‐ and Control‐CRC patients (Supplementary Figures **S1**)  Supporting information  Click here for additional data file
Genes (10): CCDC80, COL12A1, DDR2, IRAG2, LIFR, MERTK, PDGFRB, SNX10, STC2, TGFB2
